Paper: PMC3672051
Gene lists read by software from the paper's tables and supplementary files (Rummagene). Names were converted to human gene symbols, whatever the organism studied; row order is not kept.

Column: 1479-5876-11-42-S1.doc-0-Gene_Symbol
Caption: The inhibitory effect of P276-00 on E2F**1**  Additional file 1: Table S1Candidate gene set for RTQ-PCR analysis. List of genes and their primer sequences used for the RTQ-PCR analysis. The primer sequences were designed using Primer-3. Figure S1. P276-00 inhibit EGFR transcript levels in FaDu cells. The relative expression level of EGFR genes was measured after 24 hours of treatment of various doses of P276-00 in comparison with control sample. All values are represented as an average of N=3 data point ±S.E.M  Click here for file
Genes (14): CCND1 CCNE1 MKI67 IL6 BUB1 GAPDH BCL2 PLK1 BAX CCNB1 MCL1 E2F1 HSPA8 PCNA
